Paper: PMC6810669 (part 2 of 3)
Gene lists read by software from the paper's tables and supplementary files (Rummagene). Names were converted to human gene symbols, whatever the organism studied; row order is not kept.

Column: elife-49874-fig4-data2.xlsx-PositiveEvents-Unnamed_1; elife-49874-fig4-data2.xlsx-PositiveEvents-Unnamed_8
Genes (2260): REEP1 TTLL3 TMEM100 TOM1L1 MOV10 UVRAG PPP2R3C RGS8 GART MTDH GFOD2 ACAD9 MEGF11 NCK1 DPH5 RASGRP1 SEC62 IFTAP TMEM120A FAM91A1 CACNB3 DHRS7C TGDS NPM3 YTHDF3 CDC123 HEMK1 GRAMD1B CFAP157 ZFYVE28 LMO3 DCAF5 PAX5 GSR ADGRG2 DCAF6 PIH1D1 ATG7 QDPR PARP6 SPRY1 SNU13 AKR1C3 CFAP69 BOLA3 CCDC169 BDH1 LGALS8 HAS3 N4BP2L1 CBFB GNPDA1 CSNK1A1 SMAD2 ZNF521 ST6GAL1 ARHGAP24 FMO3 RPA1 RPA3 CNOT1 ANK3 ALPK1 SRRM1 SPATA13 CEP250 LGMN SELENOK MRFAP1L2 DRC4 SUMO1 COX17 ZNF582 CMSS1 RFX3 CHN1 MTA3 CYCS DDHD2 GNAS POLR2F GAS7 KRIT1 PIK3C2A HINFP ACOXL REPS1 NPLOC4 CYP4F2 SAP30BP ZDHHC11 ZC2HC1C TRIP12 EEF1B2 LHPP EXOC7 TPM3 LUC7L PPM1A COL19A1 FGG ATF3 CD68 ST18 DCTN2 TFAP2A FOXJ3 RAD51C ZFY PLXDC1 CANX STIM1 ZBTB35 RAC1 RPSA GTF2F1 CUL9 NIT2 SLC16A4 EPB41 TRIM46 PKIA ZEB2 USP54 SERGEF RBM4 NDUFS3 ZIC4 CCT7 SIL1 IP6K2 WDR48 MXRA7 UBE2Q2 DSN1 RNF138 PTGR3 ZNF345 TTC7B IQCN SOX5 TMEM165 CEP290 POU2F3 ELMO1 MAN2A2 EHMT1 ATP2A2 TM2D3 AMPD2 GANC VAMP2 C1orf35 TDRKH CEP57 FUT8 ZFP30 FECH KLF11 CCDC90B TOP3A DHDDS SAMD9 TEPSIN FGGY CPLANE1 GFER METTL21A GUCY1A1 SGSH UBXN7 ZNF619 ORC4 STRADB NUDCD1 EEF1G HMGCS1 STK33 ZNF717 EIF3L ATAD2 CD55 FBXO7 MDH1B FHL3 DPH2 VKORC1 QRSL1 MYO5A PTK2 GIGYF2 FAM110B MEF2C PPFIA1 POPDC3 ADH6 STK32B FIS1 VPS36 RBM34 RBM47 ANAPC15 PTPA RASA3 SLC9C1 CCSER1 ZNF772 MIER3 DCUN1D4 TIAM2 SEMA6A RAP2A SIPA1L1 COX10 ANAPC11 SYT17 ESM1 SLC43A3 ZBBX FBXO22 SPSB3 ZNF615 PSMD13 SPATS2L ARHGAP42 CAB39 TMEM40 MLH1 PISD SMAD1 ST7 RSRC2 SYNPR RDH11 CEP41 MRPL30 CHST10 NOL4 TIMP2 LAYN NUBPL MTUS1 C6orf52 ZNF714 SCP2 CACYBP PARP9 VWA5B1 SLC75A1 B3GNT5 MYOF CLDN12 DENND2B CDK11A SSBP1 NEK11 KIF20A TRIP10 DYRK1A LRRFIP1 CTSV PNO1 SLC4A9 ATMIN FRY ABLIM1 GMPR2 WWOX SF1 CHD1L FAM53C NPIPB5 CACNB4 ZNF226 RBBP4 CCNL1 RNF25 ACSL1 NDUFAB1 SGK1 MTNAP1 ALKBH3 EI24 OCEL1 CD38 NAAA CKMT2 MACROD2 SDR39U1 FAM13C DHX40 MEF2A DMAC2L AP4E1 USP45 ZNF829 GOLGA8B RPL26 ASB8 RNF7 C3orf38 HS2ST1 C20orf173 NFIX RBBP6 AAAS KLHL5 PML CAMK2B MRPL10 TXNDC9 PYROXD2 GAD2 PIGG UHRF2 ENDOU CCDC38 MYO9A ERVMER34-1 PBX1 SLC38A1 ATP5MK SKA2 EPB41L3 CYP27B1 C9orf72 OPRM1 RUNX2 DENND5A CDKL1 SLC41A3 ALG1 SRP54 MYD88 SCOC TACC3 KIF21A RPP14 WASF1 BANP SPTAN1 SEPTIN9 EIF4E2 MAP1B GOLPH3 PRC1 COL25A1 NSMAF ZNF433 CLK3 CAPNS1 NCOA3 MAPRE3 GRIK2 XRCC6 FAM124B CACNA2D3 ZNF331 ZNF91 NFATC1 ZCCHC8 FBXO38 WDR81 TPD52 NUP214 MAPK8IP3 BLM MTM1 ARPP19 HDAC2 WASHC4 ZNF211 VRK2 AASDH LHFPL3 SHANK3 PRKAG3 SAR1B CTNNBIP1 MAPRE2 NPHS1 CAPZA2 OFD1 RPP38 STAU2 MED24 CMC2 ZKSCAN7 PRDM5 ARHGAP17 NACA CDH12 FOCAD SDHD RRP1 RNMT LYSMD3 ACAA2 PHTF2 ZNF138 HPS5 NAA60 HDAC5 BUD23 SLC11A2 SYTL2 VCPKMT FAIM AMZ2 ZNF3 NT5C3A SLCO1C1 NTMT1 IDH3A SLC30A8 TTC12 DNM2 CPT1C TSACC RPL10 TSGA10 CUX1 NUMB LTBP4 MUC20 DBF4B ELP2 SNTB1 MPHOSPH6 VXN CREB1 SMIM7 TANK SH3BGRL FAM228B C14orf93 MPPED2 LRRC72 IDH3B NECAB3 KCNAB1 EFCAB13 TAF6L MATR3 SPESP1 BRCC3 HNRNPH1 ASB2 ANKRD27 CYBC1 ASH2L ACOT11 PCBP4 XIRP1 CHRNA2 ZFAND1 UBE2J2 LIG3 ABI2 PEX10 TNS2 MRPL36 USP39 TLK1 CD276 PACSIN2 ASXL1 AAMDC USP21 MRPS24 PCID2 UBE2I TMEM168 EIF2B2 PSMA4 CD52 MVP ZNF366 GPRC5B NEIL1 CEACAM19 CFAP210 ATP8B4 GOLGA8F ANKRD49 ZNF207 GTF3A NHERF2 ABCF2 MAGED2 SNF8 PBRM1 TANGO6 ZNF273 UBA52 TBC1D28 EPHA6 SLC25A26 ATP6V1G2 PLD3 AFMID VEZF1 FRMD8 CDC42EP2 CLYBL ATG4D CS PSMD12 FLII TMEM106C UBC ZNF346 LBHD1 SLCO3A1 CPQ XPO6 GPS2 RIOK3 PAIP1 FUNDC2 EBAG9 UQCRC2 PIWIL1 PKD1 FAM135B SPX MFSD8 PIKFYVE MOCS2 STK38L SEC11A NDEL1 KBTBD12 CHID1 CHMP6 SLC25A16 HGD MCCC1 USE1 HDIP1 RNASEK MRPS25 OPN3 CHTF8 FAM81B SEPTIN7 AGR2 TVP23B BMP4 CDKL4 DPPA4 MORC3 INAVA CFI ANKS1B NDST3 ZNF585A NVL ADCY9 HERPUD1 SDSL SIGLEC10 UBE2D3 HNRNPC VPS13D CPNE4 PRDX4 NASP AP4S1 VPS41 NUP153 MRPL55 SAR1A LUC7L2 RNFT2 LIMS2 FLNB DCN MCRS1 TNNT3 CRADD DTWD2 SUMO3 POU2AF1 RFX4 B3GNT7 NXPE3 ECHDC1 DHX15 NDUFB10 TSG101 MOCS1 SEC61G PACRGL FBLN2 KLHDC1 GLRB NT5DC2 APBB1 TBC1D15 LARS2 SORCS1 TADA2B ABCG5 INPP4A TAF1B VPS26A S100PBP DDIAS ARHGEF10 MARCHF1 DNALI1 PSMC3IP JAZF1 DIABLO BCAR1 AASDHPPT MBNL2 MDM2 AAK1 CNNM4 CLDN11 RPL41 IQUB ANXA4 TMEM62 ACSM2A ABI3BP ALDH16A1 UIMC1 APBB2 TCP11L2 MRPL2 CNNM2 MYO1C CYC1 HSD17B14 ATP1A2 AP2M1 KANSL2 METTL9 ERICH6 DEFB125 RORA ZNF618 ARL6IP4 PPP1R13B LAMP2 JUP MRTFB CUL3 CARD8 TUBGCP6 PRDM14 ERAP2 HSD17B4 SMARCA1 ZDHHC3 KATNBL1 AZU1 KLKB1 ITPK1 C5orf22 BNC2 HSBP1 CHORDC1 TBL2 REEP2 MME SORBS1 CHD9 SNX31 AMPD3 RNF217 NFATC4 URGCP ATP5F1A THOC7 SEC23IP CREBZF MTRES1 ALG10 GPN1 DPF1 CD247 TMEM14B MED31 NEK6 PSMC1 PSME1 RGPD2 APPL2 MPPE1 MAPK14 CTBP1 MIX23 CNGB1 RAB30 BSDC1 KIF2C TSLIG1 PSIP1 CDK1 EIF3G CLPTM1 GPR141 MAP2K7 ARID1A SRRM2 HMOX2 SETDB1 SUGP2 GAB1 PPP3CB TMEM254 SEC23A NAPA ERLIN2 ASPH POLR2B SNRPN OSBPL1A EIF4G1 EIF2B5 SLC14A1 IKZF1 PLA2G2A LRRFIP2 USP33 PPIL3 PPP2R2A CRAT SETD9 NMT2 ESRRG IL18 SERF1B PTMS MAK16 LMO2 FKRP CMAS DAZAP1 ZMAT2 DNMT3A LDHC SEL1L3 PPP1R7 STX17 DAPP1 ATG2B PRMT5 DHX29 PDLIM5 KIFAP3 RUBCN TGFB3 U2SURP HK1 RSAD1 NDUFAF6 SRD5A3 RBM19 KLHL3 GPHN TRO UQCRQ CIMAP3 LARS1 POLD3 IL2RB RPS27L STAU1 PLEKHA8 SDF2 LZIC TCP11L1 BTF3 MBTPS1 TMCC3 RGS5 KCNG3 MARK2 PTCH1 FAM131B N4BP2L2 AP1S3 CUL4B CCNH RBM6 TMEM255A KCNIP2 MRPS18C AOPEP COMMD3 TIAL1 PCNX4 SSX2IP FYN RGS10 KTN1 UBN1 OSBPL9 FAM133B MAT2B LDAH TOPBP1 AKT3 PIK3C3 MYEF2 NAT9 CD47 RPL27A KCNA4 KANSL1 EFCAB11 ENTREP3 DOCK2 FBXO3 PLG LEF1 ALAS1 REEP5 ZDHHC9 TMBIM6 TESPA1 CMA1 NOSIP ZNF16 APEX1 NOS1AP MYO10 DHPS NFYC ZFP1 PCIF1 EPB41L4A GTF2A2 HEG1 ZC3H14 SEC14L1 HM13 CELF2 SP7 SERPINB4 SCAMP2 EMG1 MECR SDHAF2 TAFA2 ACTG1 FXYD6 MFF ATP1A4 MORF4L1 RTF1 NDRG4 PNPO SCAMP1 SLC2A8 ZNF721 CCDC198 PLEKHG2 CHRDL1 BCOR TCF12 AMY1B MTFMT MSRB3 SPATA6L PPP2R5C ERG LRRC36 RNPS1 ZNF573 DDX6 NRG4 DHTKD1 CAMK2D HACL2 PSEN1 SEC14L2 LRRC49 THPO PLCXD1 GLMN NEK7 FUT2 NME1 SLC38A9 ZSCAN5B COX14 HEPH CDC27 ITGB7 NME7 NAGLU DMTN A4GALT FRMD6 MED23 ERBB4 PSKH1 MCF2L2 RAB5B ATP11A ZNF681 MYLK ICA1L APC FAS WDR59 NARS1 RABL3 ZNF177 SLC35A3 HMBOX1 PPWD1 SLC25A51 HYDIN CDK10 STRA6 TFDP1 LTBP3 SSBP3 BID ALDH4A1 STAG2 CIT CSNK1G3 PELP1 CCDC14 UGP2 BRAF IFNAR1 ANXA6 IL15 NME4 PLS3 INTS7 RPS15A UBXN8 ROM1 SLC25A46 SLC25A23 FBXW11 RPRD1B TRNAU1AP ZNF251 CERKL FOLH1 ZBTB21 WASHC5 UBAC2 ZNF667 PIGV PAIP2 RCAN3 MLF1 RHOG RNF8 MTX1 C3orf18 WWTR1 PRSS41 ZNF790 HDAC6 SLC25A13 SPG7 NAALADL2 FSAF1 RNASEH1 MTG1 SLC39A14 PCBP2 BFAR AKT2 ATP8A1 APMAP ABCA2 MKLN1 PPARGC1A BCL2L1 ENDOV PDK1 SKI CYBRD1 TMEM79 MTERF4 THADA SLC25A37 EPHX1 GSTCD SLA DBI ZNF846 CFL2 BRWD1 IGF1R INPP4B GLI3 COPG1 UPF3A PPIA B4GALT3 SPAG8 KIAA1217 CIBAR1 FAM185A PCLO DENND3 ANKMY2 PDE4D GKAP1 PCSK6 SMTN RPL3 CEP57L1 PEG3 DHX57 FAM13B WDR20 PREPL ARMC8 MGST3 KMT5B SOX6 PPIE UBE2C SPATA1 SLC35H1 LPXN PDE4DIP EFEMP2 CHPT1 ELF2 CIAPIN1 CCDC22 CYB5R3 ATL2 CACNB2 GLG1 DNAH14 SAT2 THOC2 LRP1 WBP1 FAM153A NDUFB9 MLF2 EXO1 EVL IFT20 SMCHD1 CYFIP2 USP37 GNAL RNASE9 FAM174B ACOT12 CHIC2 MISP3 TTLL5 NXN ZNF85 MSANTD2 LDLRAD3 USP24 SENP7 NKX6-1 PRDX1 PDIA3 GSTZ1 RFT1 USP14 TAPT1 CNTROB UBQLN4 CAPN7 RTN4 ACP3 PTPN4 KXD1 AP1M1 VPS4B MPDU1 PSMA2 DDX49 G3BP1 SCML4 EFR3A TTC29 UBASH3B UBE2E1 IFNLR1 PRR4 ANKRD28 MTARC1 TREM2 DNAJC28 CCDC28B LRRC51 AUP1 BMI1 FGFR1OP2 GLIPR1L2 RRAS2 EXOSC8 MAP2K4 SLC39A3 MEN1 CKB SLC35G2 DDX60 SEPTIN2 AMBRA1 ELOC ATG4C MBIP TMEM116 ZNF773 ZNF10 SELENOO ADGRD1 G2E3 HIBCH MCRIP2 CAPZB RPL18 VCP GLT8D2 DYNC2I1 PRR14 SP3 KBTBD2 RECQL TEX36 SORBS2 SH3GLB2 DPM2 AXDND1 SNRPD1 TMPRSS5 SBNO1 AK6 TRAF7 LRRC7 PKIB TRIR PPHLN1 DTNA COG4 XRCC2 ANO6 NFE2L2 TM6SF1 SH3YL1 SH3BP4 PSME2 ARHGAP6 EDC3 CERT1 PTTG1 FAXDC2 PCBP3 LRMDA RABGGTB C1QBP SPATA33 IQGAP2 ARFGAP2 ALDH3A2 TMEM144 TTC3 ERGIC2 ENTR1 GCFC2 CD163L1 MLANA FHL2 STK25 ARIH2 NCMAP IMMP1L BCL2L13 RNASEH2C THAP5 MOK RNF40 RSRP1 CHMP2B ZNF385D GALK1 GAPVD1 SLC2A14 SLC26A1 CAPN6 ZNF281 EPS15L1 IAPP DAPL1 POLDIP3 LRCH4 ELAC2 PHLDB1 TIMM9 ATG4B SAMD9L NONO MRPL18 ZC4H2 CREB3L1 NOP16 FAM178B APBB3 ANKRD12 SRSF9 RNF123 TMEM237 MSRB1 LTBR CSF3 PHACTR1 MAX ZZZ3 FBXO46 ARV1 BPI MTSS1 SLC35B1 FASTK SYN3 LGALS1 PMS1 ALMS1 DNAJC4 KCTD1 SMC2 NPRL3 CDK17 OLAH TMEM45A CEP20 ABCA9 CSPP1 NCBP2 PPDPF PMM2 ALDH1A2 RBIS TSPAN31 TMEM94 QTMAN OXSR1 DDOST ZNG1A KDM5C CIROZ CD200 HSPA8 SNX7 POLR2D EXD3 CIMIP6 DOCK8 SNX5 CKAP2L TMEM161A SPTSSB RPS27 ZNF532 SUSD4 CLOCK TBL1XR1 SLC12A1 NCAPD2 TRPM3 INO80B CNKSR1 EEF1D EYA1 SATB1 RBM7 SLC2A6 PFKFB3 RPAIN POLR3G DNAJC21 PRKAR1A CMBL MUC19 CXXC5 SPIRE1 MSANTD3 ARHGAP9 IFT74 COX6C DNAJC11 GIPC2 SENP1 ADARB1 RANBP1 VNN2 NDUFA13 UBR7 NDUFAF5 INTS14 PAQR3 USP1 CASP8 OCLN HSPA9 ASCC1 TSPO S1PR1 SELENOW WDR49 IRF5 ITGA6 ATP2A1 ISYNA1 PSMA6 C5orf58 CMC1 DEK SMIM8 PAX6 CTTNBP2 CD53 RHOH COPS5 SLC35F5 ZNF23 C15orf40 SAMD3 CCDC77 MARCHF7 ZNF789 TNNT2 FLI1 ZNF382 CCDC150 SHPRH IL12A ZNF133 YKT6 NPEPPS PPP3CA ATF7 MYOM2 GAL3ST4 PTPRD VPS29 ZNF18 P4HA2 DOLPP1 CNGA1 ATP5IF1 MAP3K20 DCTN5 MFSD1 ISCA2 CYTIP PRKN SLC25A3 DIS3L TEAD1 TRAPPC2 BMERB1 SEMA6D MSRA ECM2 CORO1C NDRG1 LPIN1 CLIC5 THY1 PES1 GPRASP3 CDIPT SLC4A7 TMEM128 TPT1 LARP7 SMYD3 UCHL5 MSI2 ATN1 TUBB6 SLC25A32 FREM1 BZW2 LEPROTL1 OPTN HACD3 ATP6V0B VAMP7 GPI ABR PER3 RBFA SAE1 PFKM FHOD3 HOPX ANO10 ARL16 NKAPD1 ESYT1 CDV3 PAPOLA DGUOK PXDNL MPRIP YWHAZ NEDD8 WDR44 CCDC181 TNRC6A OSCP1 ECI2 PMFBP1 UAP1 TMEM87A PARP11 C19orf47 EIF2B4 TESK2 NDUFAF7 FAN1 ST7L HMGN1 CD79A NEB LRRC37A3 NBPF3 PLEKHM1 GMFB RALB KIAA0930 NSD3 MYL3 ZDHHC16 IL36RN CSF3R MTRR GSTO2 EIPR1 ZNF394 GGA2 NREP ESRRA SFXN1 SSR1 SPATA7 SCUBE1 TMEM71 RBM12B SKP1 HNRNPUL1 PLEKHA7 RNF150 CHD8 HDGF TARDBP HK2 RAMP2 PDE4B STAP2 JPT1 DICER1 GCOM1 MYBBP1A ZNF546 LBH FICD CCDC197 SYNC NR2F2 AKAP9 SEPTIN8 KLHL12 WSB2 CLEC1B ATP2B2 TECR KDM5D CD59 FGD4 CEP72 TCF4 TMEM87B MAST4 PEA15 ACSS2 TUBB2B LRRK1 UBE2V1 RBMS3 VOPP1 BROX DUS2 RNF145 ZNF197 GDI2 NLRP1 CLHC1 UBA5 CALCOCO1 TWNK NDRG2 ELAVL1 TET2 C6orf62 NDRG3 SLC66A3 GLB1 PCMTD1 COPS3 VPS35L RBM5 MTERF2 TRAF3IP2 FIBP SLC48A1 EZH2 CLEC2D IFT80 SACM1L PNKP ERBIN HERC4 SLC36A1 ARHGAP11A TXNL1 LEFTY1 L3MBTL1 EIF3D RABGGTA ATP9B USPL1 SRRT C2CD3 PIAS2 CLIP1 FBXO25 GALNT14 ATL3 MCF2L KATNAL2 CCNB1IP1 HHAT IFT43 CCP110 HMGCS2 ARMC10 NXPE1 ACSM2B C1S ERAL1 GLS2 PFKFB4 ZNF384 KRT23 SCML1 ZMYM2 MICAL3 DIPK2A GPBP1 MRPL33 PRDM1 SUPV3L1 ST6GALNAC6 PAM TBCK CCNT2 KCNS3 ADRA1A ALS2 POP4 NTRK3 ZBED11 BPGM ITGA7 PCNP TATDN1 MRPS11 ZBED5 ZNF354A NUP88 POLR3F OMA1 RPS2 NDUFV2 ATPAF1 SET PRR5L MCTP1 FBH1 ZNF20 L3MBTL4 HEATR6 CROT DNAJC5B MNAT1 SDAD1 GABARAPL1 RUSF1 MESD APOL3 DPH6 AZI2 DRG2 FAHD2A GTF2IRD2B EXOSC9 TRIM7 LRRC28 MGLL PLAAT3 CDK11B SMPD4 LPAR1 ZNF677 HJV PSMD6 LPP TCEA1 LGI4 ZNF280D MRPL9 CPE DRC9 ZNF302 PRXL2C RAB17 PLEKHA3 DPM1 DRD3 STEEP1 POLG DAGLB ERP29 ACMSD MEIOB CCNC RGSL1 MTHFSD DECR1 RAPGEF6 BLOC1S1 EEF2K IRAK3 GTF2H1 SLC39A9 SLC68A1 AMMECR1 ARHGEF2 ENTPD4 PDE4A RNF167 SPIRE2 PCGF1 METTL25B CISD1 CNBP UTP18 ATP5MF RCHY1 IFI27L2 THAP1 CTNNA1 PKN2 RAB6A HEXA TMF1 ACTA2 PCDH1 FERMT1 SERF1A HLA-DOA XRN2 SGK3 RFX5 NT5C2 RASSF4 PKDCC DGLUCY PABPC4 GOLGB1 NUDCD3 RNF111 ETV1 S100A7A MYO5C SLCO1B3 STK32A NRDC CD99L2 FOXM1 PRPSAP1 NDUFB2 SLC35E4 CRISPLD2 ARHGEF39 PDCD10 FAM156B ZCCHC7 C11orf68 RHBDD1 SPOP TASOR2 TMEM35A SLFN11 PSMC5 DNPEP NKIRAS2 DYM FLVCR2 SPG21 MID2 ART3 BABAM2 RHOC ZNF814 FLAD1 NT5M GCA CCR3 HDLBP MS4A4E GPAA1 KANK1 FOXN3 BCAP29 NPTX1 MFAP3L ARMC1 ERBB2 BECN1 TBPL1 FAM204A TULP3 KLF2 GLIS3 RALGDS ANKRD11 CIB2 EXT2 ARL6 ATG101 TMEM101 USO1 ANXA11 EPB41L5 ZNF821 ANKS3 ATP5PF ATP7B CAST INTS12 TMTC4 BRF1 FCHSD1 RCAN1 UBE3A MTR GPAM GNL3 SRPK1 PANK2 ARHGEF7 RALY HDGFL2 CNTN4 NUDT1 MLLT10 PRKACB RBM39 CTNNB1 UBAC1 TPD52L1 MIF4GD ETF1 NARF VRK3 HNRNPF ZNF565 PDK2 BCAM SPP1 TRPM1 GPD1L AIRIM NELL2 FAM227B CUEDC1 ZNF655 CHCHD7 COPS7B NDUFAF8 PTP4A2 SRSF5 ATOX1 GPS1 ALKBH2 DNAJC7 TMEM117 R3HCC1L USP22 MRO TBX5 TMEM11 NEMF TSC22D3 MSL3 FKBP2 PRDM2 COMT SH3D19 SYBU UGDH BNIP3L DNM1L HSPH1 KRABD5 ANK2 SCO1 BAALC MFN2 ARIH1 ZNF692 RNF44 USP36 PDE2A RBPMS PSMC6 RMDN3 IPO11 SAMD4B PLEKHH2 GORASP2 MED16 RTRAF PICK1 NAE1 SF3B3 ME3 ARL1 NCOR2 IFI6 UFC1 RCOR3 DCC CCT6B NEDD1 ZNF292 SNUPN AGPAT3 AP2B1 EIF4G3 KAT7 AHCYL1 PIP4P2 ZNF385A BMAL1 NECTIN4 ARPP21 EVA1A USP15 NOL8 SLMAP SERPINB8 TPM1 TFIP11 ADTRP IPO13 CYB561D1 COQ5 TRMO GRIA2 TEP1 FADS2 PSMD11 DNAJC16 SZRD1 SEC22C SMIM43 R3HDM2 CD44 ARPC4 AGBL5 CREM ATR DDAH1 PLEKHM2 CDH13 SIRT5 RBM23 RBPJ IMMT COQ8A C5orf24 THOC1 CYTH2 LSS ZNF143 TK2 SVBP MKNK1 IDS HLA-DQA1 PAK1 MYO1D CEACAM3 SHARPIN IFFO2 MINDY3 NECTIN3 MX2 IL1R1 MB ODF2L EXOG EPN3 ATPAF2 ZNF577 ASXL3 PDCD6 APOM TRIM27 WDR45 IHO1 TPGS2 ESYT2 HYCC1 NCALD ASTE1 ZBP1 ZHX1 DCAF12 RWDD4 ASF1B KLC1 RASSF6 TRIM35 CDH1 FSHR TBC1D24 ITGB5 BRMS1 TMEM250 WDR7 LPCAT3 SMARCA2 TMEM9 PRR5 SLC9B2 MRTFA KIAA0753 PRP4K TATDN3 PHF20L1 MXD3 TM9SF4 APEH NOP53 ZNF106 MEIS1 VEZT ALB FAM53B DTNB ZNF711 ATP5MJ TRIP11 STK16 AGO1 MYBPC1 LRRC8D SIRAL1 GGPS1 NFIC ABHD8 LDHA AMPH MRPL48 EML1 ASCC2 ZNF317 PHC1 CSNK1G2 SNX22 NFE2L1 TMEM64 LRCH3 FAHD2B ABCD4 ATP5MG PPP1R12B SHISA5 ADAMTS6 FHAD1 PLEKHB2 ACADVL CFAP299 CDCA7 POLB TRAPPC12 MLPH CAMKK2 GOSR2 FDFT1 METTL5 TEX10 ZC3H15 POM121 STPG1 RAB2A VMA21 SMAD4 SNX14 MAP3K7CL COX16 SAMHD1 DAZAP2 ENC1 KIF23 MGP NUP85 YME1L1 ZNF548 LETMD1 GALNT11 RACK1 EIF4G2 NUP107 TEAD2 CYP2A7 ELP5 PARPBP E2F7 BCHE ZNF749 SIKE1 CREBBP NUCB2 TMEM213 ATP11C YWHAB IFT88 HORMAD2 SYNE1 ADHFE1 TRAPPC4 SLC12A6 CYP2E1 MID1 NCAM1 UBE3B CCT8 EPHX2 FCRL6 CYP3A43 MECOM CLSTN1 PLA2G6 OAT DMD ATP6V0D1 NR3C1 SUOX TRIQK NDUFS7 PCYT1A PGAP6 DYNC1LI2 PLEC PARP16 LIMK2 SULF1 LCORL ADGRF1 ILF3 SLIT2 RNF10 JKAMP ASAH1 DCTN4 RASGRP3 NR4A1 RFC5 HELB EIF3H PPP1R12A DOCK7 CPVL GPD2 WARS1 COA8 DNAAF5 MAT2A CARM1 SLC66A1 BTBD3 KIAA0408 DUSP22 TPTE2 RERG B4GALT7 PHF11 PRLR ZNF836 NDUFC1 OPA1 GGA1 PPFIBP1 RAP1B SERPINB7 SMPX SETD5 RPS6KA3 STARD10 FBXL5 SLC15A3 NUMA1 BCLAF1 CDADC1 EXO5 SLC37A1 CANT1 PRELID1 SLC12A2 SERPINA6 HOOK2 TRPM7 BLTP2 INPP5K CALM2 SAMD13 PCOLCE PLAA SRPX GPRC5C TTLL7 LIAS SLAMF8 TRDMT1 ZSCAN5A GOLGA8G PDAP1 HLA-A CCT5 CDH5 DPY19L3 C4BPB HTR4 TARS1 GAS2L1 TGIF1 VDAC3 PIK3R4 PSME3IP1 SUN1 PARP3 DLC1 PABPC1 RAP1GDS1 DERA PLEKHF2 CSTPP1 ACD BRD4 TBCA DTX2 BDNF INTS10 ACSF3 EIF4A1 ARID5A DUT HNRNPA2B1 PGRMC2 NUP93 CTSF FKBP7 AHCTF1 RHOBTB2 SLC16A7 TRIP13 SLCO6A1 TRIM54 TBC1D1 PEF1 CD46 CASK SEC24C SLC22A16 ACACB DZANK1 COX7A2 USP7 MCM3AP TSTD1 MGST2 PDLIM4 RPL37 FBXO11 TMEM126B NUP98 NUB1 EHBP1 CLEC7A SERPINB6 PRPSAP2 SMIM19 AP1S1 CSGALNACT1 PSMD5 ZMYND8 DCUN1D5 MBNL1 ATG13 ATG9B COL16A1 CTNND1 LARP4 THYN1 UQCC1 CLVS2 OAZ1 HNRNPLL PTDSS2 TXNRD1 TP53I11 ABHD14A SPEG MGST1 APBA1 SP5 FARP1 RNF170 TMEM205 MCFD2 PIP5K1B SERPINA5 RTN3 FMR1 RABL2A PWP1 CNOT8 MBP SEC24D IRAK4 RPN2 CYP4A11 AKR1C2 ZSWIM7 KLHDC2 QKI

Column: elife-49874-fig4-data2.xlsx-PositiveEvents-Unnamed_5
Genes (2259): MXRA7 CLK3 ENTR1 TBC1D24 RPS27 PIH1D1 COX16 RNASEK CCDC77 ASB8 UGDH ZFY DLC1 AHCYL1 CHD9 ZNF280D BPI PLAA CUL4B ARMC10 ENTREP3 DAPL1 TBL2 SLC39A3 RFX5 PCBP4 DNAJC16 ANK2 ZNF829 IFT20 OSBPL9 MAT2B RNF40 TNNT3 ZMYND8 NEDD8 PTPRD ZNF836 MS4A4E BRCC3 EFCAB13 DNAJC11 GDI2 ERG DECR1 POPDC3 TBC1D1 BLTP2 CD53 DNAAF5 NUDT1 PRLR CRADD RPS6KA3 IHO1 NSMAF DHDDS RAB30 HTR4 CYBRD1 RTRAF RUNX2 HEG1 ZNF667 MFSD1 ATP5MF PPP2R2A E2F7 BANP C4BPB SEC24D ZNF331 SCO1 SCML1 DUT SCAMP2 ATN1 TMEM237 BCOR HAS3 SSX2IP PLA2G6 ATP8B4 MECOM IQUB ANK3 FAXDC2 NDUFC1 LRRK1 MRTFA ECHDC1 PRXL2C CDH12 RASSF4 SLC2A8 PDE4B DENND2B PKIA LUC7L2 SLC4A9 ZDHHC11 TRNAU1AP SHPRH VPS35L RANBP1 MYO10 BOLA3 SLC66A1 RAB17 PCBP3 ATP5IF1 SSR1 ZNF573 SIL1 SLC25A51 RBFA ZNF773 BPGM MKLN1 AAAS SEC14L2 RNF217 NSD3 GRIA2 ARHGAP17 SAR1B NR2F2 HEMK1 IL2RB RTN4 MID2 CMA1 TCEA1 KLHDC2 FARP1 CD99L2 VDAC3 RECQL REEP1 LCORL KBTBD2 ASXL1 DENND3 SCP2 PNKP SGK1 ATF7 TRPM7 PLAAT3 PSMA4 SERPINA5 FAM135B USP39 NDUFAF7 MRPL30 NME7 ROM1 SLC15A3 R3HCC1L TMEM144 MTERF2 PRDM1 CCSER1 EIF2B4 FAM185A SAE1 ITGA7 POU2F3 PSME1 DNAJC28 SIGLEC10 SYTL2 CD68 PML PACRGL NXPE3 FAM228B INPP5K MED31 CNOT8 SLC16A7 GPRC5B ADARB1 PSIP1 MAPRE2 TPGS2 AKR1C2 CFAP210 TMEM165 HOOK2 CD52 GALNT11 MED23 GKAP1 CMBL GMPR2 MXD3 SPTSSB B3GNT7 FGG TDRKH TRIP10 ENDOU MAT2A LGMN L3MBTL4 HMBOX1 SYBU ASCC2 IKZF1 FUNDC2 CKB C9orf72 ALS2 ZDHHC16 EHMT1 BCAR1 SF1 RPA3 SHARPIN LARS1 COQ5 MYO5A EPHA6 ARIH2 AKT2 CDKL4 PTPN4 GOSR2 CD79A ZSCAN5A MVP PLEKHB2 ZC4H2 SLIT2 PPWD1 CD55 EYA1 DPM1 FHAD1 ADTRP MCF2L SACM1L FAHD2A ZFP1 RBM5 CD59 VPS36 ERAP2 NAAA MRPS24 NXPE1 G2E3 FGD4 TARDBP EIF3D ZNF772 MIX23 PARP16 TMCC3 RPAIN SMAD4 IFTAP GLT8D2 PIP4P2 SMCHD1 RNPS1 OMA1 DNAJC21 CERT1 UCHL5 PCNP RDH11 CERKL PLEKHH2 FAM13B SUMO1 STK33 WSB2 TMEM128 RHOH SP7 CLVS2 EXOC7 FAM178B MECR FAM204A KATNBL1 ZC3H15 ZNF106 AOPEP CFAP69 ACOT11 RBM7 OCEL1 CNNM2 POLR2B CCDC22 FAM13C FGFR1OP2 CDK17 BRAF NCK1 ALDH3A2 COX7A2 DEK IL36RN ZNF177 XRN2 SETD5 FBXO38 GIPC2 ASAH1 ABLIM1 AMZ2 MRPL48 MTSS1 ZZZ3 GPD2 MTUS1 AKAP9 AAMDC SNU13 GGA2 TOPBP1 PLG CIT WDR7 STEEP1 QKI AMBRA1 ESYT2 CYB561D1 CNGA1 ATP1A4 MAP2K4 CHCHD7 DBF4B MACROD2 MAGED2 JUP GFER ATP7B GSTCD CCNL1 ZCCHC8 STARD10 NR3C1 ASPH PRPSAP2 SPRY1 AHCTF1 CREBZF PLEC TRIP13 CCDC197 SKP1 ANAPC15 STK32A PKDCC PRR5L UBE2E1 PMM2 BRD4 GAL3ST4 PARP11 CD247 GPRASP3 DOCK7 RAP2A HMGCS2 SHISA5 ZNF789 FLAD1 SH3BGRL AKT3 MSANTD2 VAMP2 RNFT2 PTTG1 ELMO1 CSF3R NLRP1 NEK6 IQGAP2 SLCO1B3 PDLIM4 PYROXD2 HDIP1 NPHS1 FREM1 MFN2 CLEC1B ANXA11 RNF44 SPG21 BZW2 PLEKHA7 ECI2 EXO1 DAZAP2 VXN LRRC37A3 LTBP3 TMTC4 VPS29 NARF CCP110 PSME3IP1 PSMA6 NCALD MNAT1 SLC25A13 TGFB3 IAPP PRP4K DNMT3A INTS10 CUX1 PCMTD1 RFX4 IFT74 FHL2 SNX5 ACACB N4BP2L1 ENC1 GTF2H1 ALAS1 HSD17B14 RPL37 ELAVL1 ELAC2 HACL2 FAHD2B PRELID1 CACNB4 CLSTN1 CKAP2L THAP1 DSN1 GCOM1 LGALS8 KLHL5 IPO13 TCF12 COX10 PPP2R5C CFAP157 FAM131B PLEKHG2 ZBED5 URGCP FKBP7 NTMT1 PRMT5 IFNAR1 SPTAN1 USP36 CHD8 SLC25A26 EIF3L NAPA ZNF711 ISYNA1 SNX31 ZBTB35 RHOC FIBP TRIM46 BAALC ACSF3 LYSMD3 NUP93 PANK2 LRRC49 APBA1 ZNF143 ALKBH2 HPS5 SLC41A3 NCBP2 KBTBD12 HK2 PSKH1 CDK11B CMC1 CTNND1 PPP1R13B ABI2 MYL3 ASF1B MCFD2 SERPINB6 USP15 SELENOW SMARCA1 CNKSR1 CTSV PLA2G2A TMEM94 MTX1 LHPP TRIM35 GNAL NT5M TPD52L1 BID AP2B1 CUL3 RCAN1 GPAA1 SGSH EIPR1 UQCRQ RNF138 ELF2 ATG4C RPL27A ERP29 PIP5K1B TNNT2 NUDCD3 GNL3 ATP9B EEF1B2 TPD52 COX6C APOL3 NDUFS7 PHF20L1 CCDC198 IDH3A DPY19L3 UAP1 SRP54 REEP2 DERA PCSK6 ACTA2 RBM34 SETD9 DTNA CCDC28B LARP4 MPPE1 TSACC ANAPC11 FUT8 FUT2 DPPA4 SERPINB4 NELL2 PPP3CB PRDM2 FRMD8 ZNF91 HORMAD2 SCUBE1 STX17 TFIP11 RAMP2 EHBP1 TUBGCP6 OPTN ZBP1 ZNF85 FAN1 SLC4A7 ZNF384 METTL9 DHX29 INTS14 EVL SH3BP4 WBP1 CDH5 DIPK2A POLD3 CCNT2 ANKRD28 TLK1 ZNF133 SMIM8 CD163L1 LPAR1 GABARAPL1 FOXN3 ZNF714 SRPK1 FDFT1 DNM1L SPATA6L RPRD1B MOV10 ARPP19 LEF1 CNTN4 TTC12 IFI27L2 ARL6IP4 MX2 SRD5A3 TRIM54 RPSA MINDY3 SLC35H1 MRPL10 HNRNPA2B1 HMGN1 TMEM106C SORBS1 ZNF317 FKBP2 CTBP1 CTNNA1 TP53I11 WASF1 LPXN EFCAB11 RMDN3 CCNB1IP1 SNX14 RGPD2 SNTB1 ETF1 EEF2K S1PR1 VWA5B1 HM13 PXDNL MKNK1 PPIL3 ZNF655 LINC01897 ZNG1A TMEM126B FYN IRF5 SMIM7 BABAM2 ZNF717 EXOSC8 GNAS PTPA CAB39 CDC42EP2 APOM LHFPL3 CPQ FBXL5 TPT1 FAM81B MEF2C ARHGEF2 LSS RUSF1 CCDC14 PRC1 RFX3 ABHD14A TUBB2B RPL18 MIER3 ABHD8 EDC3 RSRC2 SMAD2 ALKBH3 SRRT TBC1D28 FAM91A1 CEP20 SRSF9 NCAPD2 EIF4A1 TPTE2 RGS5 CHN2 TMEM35A CRISPLD2 STPG1 FCHSD1 TVP23B METTL21A NPIPB5 ACADVL PGRMC2 TARS1 DCUN1D5 P4HA2 PFKFB3 ATP6V0D1 PRDM5 ATP5MJ OAT DBI AP1S3 TSG101 APEX1 ACTG1 PSMC6 DAGLB C5orf58 CD200 ANKMY2 BRWD1 NDUFV2 APBB3 ADRA1A ZSCAN5B FOCAD ESYT1 TRDMT1 TMEM116 MORF4L1 SLC25A32 DNAJC4 NT5C3A ARID1A CARD8 ARL6 NCMAP TFDP1 KLHDC1 ATP5PF ABI3BP KLF11 HNRNPF PNO1 TET2 GGPS1 MTRR LBHD1 CDC123 SMC2 MYO1C PDLIM5 RNASEH2C TTC3 DGUOK CBFB RALB UBXN7 TRIQK C6orf52 PRKAG3 ZNF692 SNUPN PRR14 CS TIAM2 MYBPC1 POU2AF1 CDK10 FAM53B GTF2F1 CD38 NAA60 TSPAN31 CLIP1 SP3 FSHR C20orf173 ZCCHC7 USP33 COX14 ZNF749 A4GALT HSPA9 SIKE1 CREM GAPVD1 LRRC8D ZNF345 ITGB5 SPG7 UFC1 CNNM4 BROX PCIF1 NDUFA13 CHPT1 CNGB1 ZNF10 AMPD3 MAK16 CTTNBP2 KCNA4 PER3 TMPRSS5 THY1 HSD17B4 ATG101 NDRG3 SLCO1C1 ZC2HC1C ARHGAP11A SRRM1 SERPINB7 GGA1 RNF25 SLC43A3 CYTH2 RNASE9 C19orf47 KLHL12 EZH2 THYN1 PISD ZNF197 PPDPF ST6GAL1 CD46 CSTPP1 KIF2C ZNF577 IPO11 CFAP299 NRG4 KANSL2 NME1 KIF21A LRRFIP2 NASP PRPSAP1 C6orf62 DGLUCY OSCP1 LPP SMYD3 NEDD1 KIFAP3 SLC38A9 EIF3G PTCH1 HSPA8 THAP5 CYTIP PARP9 AP4S1 SET PPHLN1 ALG10 PDE2A ARHGEF39 LPIN1 RBMS3 RGS10 SLC37A1 NEB AK6 GOLGA8B WDR49 ZNF677 ABCF2 PLEKHA3 MYO1D GSR ZC3H14 IFT43 ACOT12 WARS1 RTF1 FAM124B TNRC6A RABL3 ADCY9 NUDCD1 FAM133B CAMK2D NMT2 VPS13D GLMN PNPO RALY SDHD BECN1 MTM1 PIGG DDOST VCPKMT LGI4 CDKL1 MLLT10 MBNL2 SLC16A4 DRG2 RGS8 CACNB2 NACA AMMECR1 ZNF521 RSAD1 KIF23 SPATA33 SPATA1 WDR44 PAX5 FBXO11 NDUFAF8 C5orf22 ZSWIM7 TMEM255A ST18 INAVA KLC1 MGP ATMIN ZNF821 BSDC1 SPIRE1 SERPINB8 TMEM62 AGR2 MLF1 ELOC SORBS2 HOMEZ PAM RCHY1 EI24 DRC9 ARPC4 CCDC150 USPL1 RFC5 LRCH4 NUCB2 TRPM1 USE1 CIBAR1 CIAPIN1 ESRRA DDX60 MTFMT RPS27L MRTFB NFE2L2 CAPZB AASDH PSMC5 GPD1L GPRC5C ADGRF1 YWHAB NDUFAB1 OLAH LDAH TATDN3 MATR3 CACYBP SSBP1 SAMHD1 ZNF814 PLEKHF2 KDM5C C3orf38 EFEMP2 PARP6 ZNF385D RBPJ DRD3 SUPV3L1 RHOG SAR1A AZI2 KCNIP2 EIF3H RPA1 PSMD5 TSC22D3 HDAC2 HNRNPLL PPFIBP1 COMT INPP4B ACSM2B GOLGB1 ATG13 PREPL PIK3C3 SLCO6A1 CXXC5 CCT7 ATP2A2 ANKRD11 C5orf24 ARPP21 NUP88 MGST3 GLS2 STRA6 SEC62 PSMA2 SPEG SLC12A2 NPEPPS HIBCH ARID5A FAM156B PIWIL1 INTS7 CARM1 NUB1 PLEKHA8 CFI DCTN5 PEA15 SEC23IP NKAPD1 SLC36A1 ATG7 CHORDC1 ARV1 CYCS SLC9C1 MYOF ATP2A1 TAF6L TRIR HMOX2 FHL3 DTWD2 DHPS ZNF385A SAMD13 SDAD1 DIABLO NKX6-1 ZMYM2 DPH5 ZNF619 TTLL7 TESPA1 HJV ASXL3 CDK11A STK38L KXD1 DTX2 EPHX2 METTL25B MAX DZANK1 NUMA1 SORCS1 CHMP6 SLC25A46 IL15 DNAJC5B DAZAP1 SPP1 ATP6V0B EBAG9 CD47 CIMAP3 SLC12A6 SENP7 SLC38A1 USP21 KATNAL2 G3BP1 COL25A1 ART3 CCDC169 VPS26A SMTN CIMIP6 APBB2 NECTIN4 S100PBP SLA TTLL5 COL19A1 COA8 RPP38 TSTD1 ASB3 NFIX AP1S1 NDUFAF6 XIRP1 FOXJ3 EPHX1 SLC35B1 ZNF302 HDGF PFKFB4 NDEL1 UPF3A DNALI1 NEK11 FOXM1 VCP RBBP4 TRAPPC2 EPB41L3 BCLAF1 SAMD3 SNRPN USP45 MYEF2 ENDOV PDCD10 GIGYF2 DDX49 PPP3CA SLC30A8 HELB TMEM14B UBAC1 HLA-DQA1 CCT6B BRF1 IL1R1 MPHOSPH6 ANKRD12 PSMD11 FLVCR2 NOL8 STK25 PIGV SUN1 GPS1 KIAA0753 RBM19 NPM3 FRY AZU1 SOX5 DCTN2 SDR39U1 CTNNB1 NXN UBXN8 CSNK1G3 PTP4A2 ZDHHC3 EPB41 PMS1 FGGY ATP8A1 XRCC6 GTF2IRD2B BCAP29 TRO VRK3 APBB1 TXNL1 RNF145 ATPAF2 CTSF PRKACB RBM6 SLC14A1 ZBTB21 LDHC CHN1 MAP2K7 TMEM45A DOLPP1 CTNNBIP1 ACMSD ZNF615 VEZF1 STAU1 MOCS1 S100A7A TK2 MAP3K7CL AAK1 N4BP2L2 SGK3 PAIP1 MRPS18C ABR POLR2J3 STAP2 CSGALNACT1 ANO6 PSME2 DPM2 NTRK3 IFNLR1 NAT9 CPLANE1 GLI3 PAPOLA WDR20 MAPK14 TANGO6 SLC25A23 IFT88 RBM4 AP1M1 CISD1 GRAMD1B CROT ZNF721 TACC3 RASA3 POLR2F ZNF366 WASHC4 CYBC1 ERAL1 ATR POLR3G UBAC2 ZNF3 GPI TBPL1 ATP5F1A NDUFAF5 SUOX PICK1 PLEKHM1 AP4E1 FLII CYP2A7 MLPH SULF1 SH3YL1 ZNF382 PHF11 ADGRD1 FBH1 TOP3A NDUFB9 MCF2L2 HS2ST1 UHRF2 APMAP GAS2L1 WWTR1 UBE2V1 ITPK1 HYCC1 RNF8 IDH3B PCOLCE KCNG3 AUP1 RPL3 RAP1GDS1 FERMT1 ZNF251 MCRS1 CHRDL1 CAPZA2 ZNF281 C2CD3 LIAS FRMD6 ADAMTS6 THOC2 ADHFE1 SLC35A3 TPM1 ZNF532 CHD1L RUBCN UGP2 GPHN CD44 MAPK8IP3 SPESP1 HEATR6 ATP11C SUMO3 RALGDS R3HDM2 MYO5C LMO3 PDIA3 THOC1 HGD MBP STK16 PPM1A CDH13 CSNK1G2 ARHGAP9 BTBD3 DUSP22 GNPDA1 PEF1 SIRAL1 APC C15orf40 DCAF6 ANKS1B EMG1 TIMM9 EXD3 GLRB SH3GLB2 CSF3 SPIRE2 BCL2L13 NAGLU GALK1 SELENOO NVL CD276 C1S POLG SAMD4B ERBB4 CORO1C HNRNPH1 LRRC36 AMPH EIF4G1 FAM110B PIK3R4 SKI EXOSC9 NAALADL2 CYP27B1 TRIP11 POLDIP3 ASB2 RBM23 DIS3L COL16A1 SLC25A3 AGO1 MEIS1 SLC39A9 COPS3 PLS3 ZMAT2 MLF2 UQCRC2 LEFTY1 ILF3 IMMP1L PCNX4 SMAD1 PAX6 SKA2 USP22 PWP1 RNMT BRMS1 MRPL2 IFFO2 FHOD3 PACSIN2 NUP85 ORC4 FBXO7 NCOR2 ISCA2 RTN3 GSTO2 MRPL36 SEC11A NFIC CEACAM3 EML1 ERGIC2 TRIM7 WDR59 TMEM87A EPB41L4A RNF170 CEACAM19 GALNT14 DUS2 RPN2 OAZ1 MGST2 AMPD2 PARPBP ZNF565 ZBBX CPE SPSB3 PSEN1 DPH2 SYNC PRKAR1A MTDH PEX10 SLC48A1 B4GALT3 COMMD3 TAPT1 MED16 SMPX GLB1 NOL4 DDX6 TWNK TAFA2 FXYD6 GTF2A2 MRPL9 ELP5 PTGR3 MCM3AP NEK7 LBH PLCXD1 TCF4 TESK2 DCN TEAD1 NOSIP TRMO ATL2 ACAA2 ABCA2 DHTKD1 PCLO SMIM43 SLC35G2 CEP41 SERF1A HERPUD1 CASK DPF1 TFAP2A SDHAF2 TMEM79 TBL1XR1 PBX1 CHID1 MFF BLOC1S1 MTERF4 TPM3 CHRNA2 TGIF1 CSNK1A1 NUP214 C3orf18 NDUFB10 CCDC38 CEP57 FMO3 HSBP1 GTF3A PLEKHM2 RPP14 MEGF11 FLNB PRKN ESRRG VEZT MUC19 ACSS2 CYFIP2 LARP7 CUEDC1 ARMC8 CDIPT PABPC1 GMFB PPP1R12A WASHC5 SCAMP1 CELF2 EXOG CDCA7 MSRA PKN2 TEX36 GSTZ1 TM2D3 MSRB3 PAQR3 MEN1 RHBDD1 TSGA10 VNN2 AIRIM CLOCK USP24 C1QBP NT5C2 USP1 FBXO46 LAYN MEF2A C11orf68 ATP6V1G2 DTNB ARHGEF7 LIMK2 GART RPS2 SEC22C PRR4 OPN3 MRPL55 CKMT2 KDM5D ERICH6 ZNF354A SUGP2 CANX XRCC2 XPO6 LIMS2 AP2M1 ARHGAP6 ALMS1 MORC3 COQ8A TREM2 UBE2I OFD1 PPIA AGPAT3 TTC29 SLC2A14 QTMAN MRO ERBIN CHMP2B APPL2 COPG1 BDH1 SYNE1 KTN1 CAMKK2 TNS2 ZFAND1 ABCA9 NREP ZNF20 MAPRE3 TMEM40 CUL9 MYO9A MSL3 FAIM USP37 NFYC LRTOMT PCYT1A WDR81 LRRC28 NARS1 TMEM205 PARP3 ETV1 CACNA2D3 EIF4G3 TTLL3 RRP1 SAP30BP CASP12 GPBP1 SMIM19 ARHGEF10 PFKM NFATC4 ZNF23 TMEM213 ASH2L ATF3 STK32B ACOXL HK1 FAS B3GNT5 NBPF3 SMPD4 BNC2 SLMAP TBC1D15 LRRFIP1 ZNF846 PDE4D MYLK ATG2B DYM INPP4A TRAF7 PEG3 MBIP POLR2D GAD2 CSPP1 ALB TIAL1 IP6K2 SLC68A1 TMEM100 RAP1B TMEM254 NME4 STAG2 KCNS3 PRDX4 SIRT5 U2SURP RAD51C GUCY1A1 ATG9B LAMP2 QDPR FSAF1 MSI2 DICER1 TMEM168 NHERF2 MTNAP1 FCRL6 MYD88 RABGGTA PLXDC1 ODF2L DOCK8 PDCD6 BCAM KIAA0930 ACSL1 FICD SPATA13 ZNF207 TMF1 LPCAT3 MOK NECTIN3 VMA21 SLC2A6 HEXA ZNF790 UBE3A SP5 BMI1 RAC1 NRDC CIROZ TMEM64 EXT2 NPTX1 UBE2Q2 ENTPD4 CCDC90B IQCN CCT8 MLH1 DAPP1 RHOBTB2 PPARGC1A ACD ZNF618 HINFP OXSR1 ZIC4 LIG3 IFT80 MEIOB IRAK4 ARIH1 B4GALT7 MRPS11 AFMID DOCK2 CLHC1 CALCOCO1 KRT23 VRK2 WDR48 KLKB1 SYNPR MTR CCDC181 ZDHHC9 HOPX KLHL3 SLC75A1 USP54 DNAH14 CANT1 RBBP6 GLIPR1L2 ERBB2 LDHA LGALS1 GOLPH3 RASGRP1 CREB1 PIKFYVE CASP8 LRRC72 RACK1 BTF3 MTG1 ZNF346 OCLN CHST10 INO80B ZFP30 ALG1 TECR CPT1C VAMP7 RNF111 MICAL3 PIAS2 ZBED11 CLPTM1 COG4 IL18 MOCS2 CMSS1 PRR5 SZRD1 EFR3A PPP1R12B ARL1 ATG4D NUBPL YKT6 RBPMS SATB1 PPP2R3C CMC2 CLEC2D RORA ME3 CCNC VKORC1 ARL16 TCP11L1 SLC9B2 PIK3C2A FMR1 HNRNPUL1 RASGRP3 UBE2J2 AMY1B ATP5MG HHAT SEC14L1 JKAMP VPS41 HSPH1 DNAJC7 RAPGEF6 HACD3 NFATC1 SLC39A14 ABCG5 DYRK1A KRABD5 DCUN1D4 NPRL3 STRADB MED24 CNBP THADA ZNF292 NOS1AP ASTE1 GCFC2 TMEM11 TIMP2 NIT2 ANKS3 AKR1C3 DCAF5 NONO RSRP1 SDF2 TSLIG1 GPS2 SMARCA2 PTDSS2 ZNF546 PSMD13 VOPP1 EIF4E2 USO1 PES1 SHANK3 SLC35E4 NKIRAS2 NUP153 EPS15L1 TTC7B MDM2 UBA52 EIF4G2 PRSS41 PSMD6 GCA MME PSMC1 MID1 SPATA7 CAPN6 C14orf93 KCTD1 RAB2A CEP290 BLM TMEM161A FAM174B PDE4A ARHGAP24 PGAP6 UTP18 ITGB7 PKD1 TUBB6 YME1L1 MYOM2 CHIC2 TBX5 BCL2L1 RASSF6 DDIAS NAE1 DHX15 AGBL5 POLR3F PMFBP1 FBXO3 SLC25A16 FAM153A KMT5B STIM1 SNX22 JAZF1 NPLOC4 SPAG8 TRAPPC12 GAB1 EIF2B2 SSBP3 RNF7 PCBP2 CYC1 UBA5 CYP4F2 DHRS7C ZEB2 NCAM1 TRAF3IP2 MRPL18 DHX57 POLB DMD CLYBL RIOK3 DNM2 RWDD4 UBE3B FBLN2 GPR141 KIAA1217 SENP1 CPVL ATL3 JPT1 METTL5 SLFN11 IFI6 IGF1R TRIP12 POM121 FBXO25 SETDB1 SYN3 FECH ATP5MK MCTP1 HMGCS1 SPATS2L PELP1 MFAP3L LZIC TXNDC9 EEF1D ANXA6 CDADC1 SEC24C CLEC7A SOX6 AXDND1 NOP16 LEPROTL1 RBM47 CDC27 CAPNS1 TEAD2 RCOR3 MYBBP1A HDAC5 CLIC5 SFXN1 RCAN3 SERGEF YTHDF3 NUP98 ZNF226 MISP3 RABGGTB ST7L GOLGA8F PCDH1 PBRM1 RABL2A TADA2B TMEM71 RAB6A WDR45 SDSL FAM53C ECM2 RERG ATP1A2 CRAT KANK1 BNIP3L PRDM14 DDHD2 PTMS ATOX1 LRCH3 MPDU1 RPL41 RNASEH1 MB MRPL33 MTHFSD SAMD9 TRPM3 CDV3 KAT7 CYP4A11 TM9SF4 ATP2B2 DYNC2I1 HYDIN PAK1 ZFYVE28 MPRIP COPS7B ADH6 NEIL1 ABCD4 TMEM250 FBXO22 STAU2 GOLGA8G SLAMF8 MBNL1 PPFIA1 PSMD12 MARK2 REEP5 TCP11L2 KRIT1 UIMC1 MAN2A2 SVBP PRDX1 TSPO ZNF18 VPS4B DDAH1 PAIP2 EPB41L5 LARS2 HLA-A KIAA0408 ANXA4 RBIS ALDH4A1 ITGA6 BDNF CLDN11 FKRP LRP1 PDE4DIP PKIB EVA1A RAB5B CREB3L1 SLC25A37 IL12A HNRNPC ZNF394 SAMD9L RBM39 ACP3 GORASP2 NCOA3 GRIK2 BMP4 TMEM120A SEMA6D EPN3 SYT17 CEP57L1 GLIS3 RNF150 ACSM2A ELP2 NDRG4 PCID2 SPX CNTROB UVRAG ATAD2 GANC RRAS2 SLC35F5 ST6GALNAC6 ESM1 RNF123 LUC7L IDS EEF1G NDRG2 ALDH1A2 BFAR RNF10 CFL2 CAST DNPEP NOP53 DENND5A ATPAF1 NDRG1 TEX10 TANK RGSL1 MRPS25 ACAD9 SAT2 GAS7 LETMD1 DHX40 CDH1 MLANA KLF2 FADS2 SUSD4 USP14 ZNF273 DCTN4 CHTF8 SLCO3A1 SF3B3 TEPSIN DCC KCNAB1 RPL26 CYP2E1 FBXW11 CCNH LTBP4 TRIM27 UQCC1 C1orf35 CYB5R3 ATP11A MCCC1 APEH RPS15A MESD THPO MAST4 CCT5 ALPK1 NUP107 TMEM117 RPL10 EXO5 REPS1 BCHE PLD3 SRRM2 FASTK SEC61G OPRM1 SCOC ICA1L NR4A1 CMAS ZNF585A LMO2 FIS1 ALDH16A1 BUD23 ERLIN2 THOC7 COX17 SRPX TMBIM6 ZNF211 QRSL1 COPS5 CYP3A43 TRAPPC4 FOLH1 IRAK3 MPPED2 OSBPL1A TAF1B TASOR2 KIF20A BMERB1 TM6SF1 PHTF2 NECAB3 YWHAZ PHACTR1 ARMC1 SEL1L3 MCRIP2 ANO10 NEMF ST7 SNRPD1 DEFB125 HDLBP RNF167 ZNF16 PPIE PTK2 MIF4GD MGLL CAMK2B TULP3 UBE2C L3MBTL1 PPP1R7 MGST1 ZNF433 LDLRAD3 MSRB1 HLA-DOA DMTN SRSF5 RFT1 MUC20 INTS12 UBC UBR7 MSANTD3 DRC4 PRRC2B PDAP1 LRRC7 CLDN12 CIB2 EIF2B5 UBN1 SCML4 GLG1 DMAC2L TBCK SEC23A CCR3 OPA1 CNOT1 RBM12B USP7 LRMDA MAP1B GPN1 CPNE4 SLC11A2 AASDHPPT TXNRD1 HDAC6 TMEM87B PABPC4 KANSL1 MTRES1 HEPH SLC12A1 SERF1B MTA3 PHLDB1 CDK1 SLC26A1 TATDN1 PDK2 CACNB3 TMEM9 NDUFS3 MDH1B SBNO1 ARHGAP42 FAM227B UBE2D3 HDGFL2 ZNF548 SPOP TOM1L1 LTBR CEP250 CALM2 ZNF681 ADGRG2 ANKRD49 CAPN7 DPH6 PCGF1 PDK1 MBTPS1 TEP1 DCAF12 IMMT SIPA1L1 SERPINA6 CREBBP BMAL1 WWOX ASCC1 ATG4B TGDS DYNC1LI2 ZKSCAN7 SEMA6A ANKRD27 SELENOK NUMB SNF8 SLC22A16 HERC4 TMEM101 ERVMER34-1 NFE2L1 NDST3 GPAM GFOD2 ZHX1 SH3D19 NDUFB2 FLI1 NT5DC2 UBQLN4 ZNF138 POP4 PHC1 ZNF582 MAP3K20 MFSD8 ARFGAP2 PSMC3IP TBCA UBASH3B SNX7 SLC66A3 CEP72
